Paper: PMC2104003
Source: Rummagene, which extracts columns of genes from supplementary tables. Genes are given as human symbols even where the study used another organism, and not in the table's order.

Column: 11302_2005_Article_7331.nxml--Abbreviations
Caption: The skin expresses multiple P2 receptors. We previously showed that the expression of P2Y**1**  ATRA-induced changes in expression pattern of P2 receptors in NHEKsP2RX1P2RXL1P2RX3P2RX4P2RX5P2RX7P2RY1P2RY2P2RY6
Genes (9): P2RX1, P2RX3, P2RX4, P2RX5, P2RX6, P2RX7, P2RY1, P2RY2, P2RY6
